Paper: PMC6396435
Gene lists read by software from the paper's tables and supplementary files (Rummagene). Names were converted to human gene symbols, whatever the organism studied; row order is not kept.

Column: mmc1.xlsx-Table_S7-Unnamed_1
Caption: Supplementary Tables 1–7
Genes (5): BDH2 CISD2 MANBA NFKB1 UBE2D3
